Paper: PMC12595048
Gene lists read by software from the paper's tables and supplementary files (Rummagene). Names were converted to human gene symbols, whatever the organism studied; row order is not kept.

Column: 42003_2025_8883_MOESM1_ESM.pdf-19-NDUFA9
Genes (5): NDUFA12, NDUFA13, NDUFAB1, NDUFB1, NDUFB7

Column: 42003_2025_8883_MOESM1_ESM.pdf-20-NDUFB9
Genes (5): NDUFB10, NDUFB11, NDUFS1, NDUFS6, NDUFS7
